Paper: PMC8231283
Gene lists read by software from the paper's tables and supplementary files (Rummagene). Names were converted to human gene symbols, whatever the organism studied; row order is not kept.

Column: Table_1.xlsx-Supp_Table_1-Supplementary_Table_1a_KIR_CN_only_dominant_model_results
Caption: adjusted for the top 10 PCs also yielded no significant associations with psoriasis (see **Supplementary Table 1**)  Click here for additional data file
Genes (6): KIR2DS1, KIR2DL2, KIR2DS4, KIR3DL1, KIR3DS1, KIR2DL1
